Paper: PMC3672203
Source: Rummagene, which extracts columns of genes from supplementary tables. Genes are given as human symbols even where the study used another organism, and not in the table's order.

Column: pone.0063656.s005.pdf-0-Unnamed_1
Caption: 105 reproducible differential spots, including 52 increases and 19 decreases in AL-1 treatment gels (**Table S1**)  71 differential proteins regulated by AL-1 were identified by proteomics analysis. (PDF)  Click here for additional data file
Genes (18): PGAM1 IDH1 ELOB GNL3L FUBP1 PGLS GART SF3A1 NME2 HNRNPU ALDOA PABPC1 CNBP HNRNPA2B1 TKT TRIM28 PKM TPI1

Column: pone.0063656.s005.pdf-1-EEF2
Genes (18): CCT3 TUFM GDI2 AARS1 TXN TALDO1 PDIA3 APC EIF3K PSMD4 GCLM P4HB CAPG EEF1A1 YWHAZ PSMB2 PFAS ASNS

Column: pone.0063656.s005.pdf-2-RAN
Genes (19): PRDX1 KIF20B MSN CBFB GSN ANXA4 HYOU1 AHSA1 LMNA FKBP4 HDLBP KIF5B PRDX5 ANXA5 HSPA8 HSP90AB1 VCL MIF TLN1

Column: pone.0063656.pdf-0-Unnamed_8
Genes (13): AHSA1 GCLM PRDX1 CBFB HSP90AB1 PRDX5 COX5B HSPA8 TXN YWHAZ HSPA14 ARHGDIA HYOU1

Column: pone.0063656.s006.pdf-0-Unnamed_1
Caption: identified in the gels with AL-1+ H2O2 treatment as compared to the H2O2-only treatment (**Table S2**)  21 differential proteins were involved in anti-H2O2-induced apoptosis of AL-1 between AL-1+H2O2-treated cells and H2O2 alone-treated cells by proteomics analysis. (PDF)  Click here for additional data file
Genes (16): ATP5F1B P4HB UQCRC1 HSPA9 LASP1 PGK1 HSPA5 ACO2 ARHGDIA HNRNPH1 LMNA PDCD6IP NUMA1 SHMT2 PHB1 UBB
